Paper: PMC10313127
Source: Rummagene, which extracts columns of genes from supplementary tables. Genes are given as human symbols even where the study used another organism, and not in the table's order.

Column: fcvm-10-1217985.pdf-0-Targets; fcvm-10-1217985.nxml--Targets
Caption: is unknown. The function of lncRNA-mediated pyroptosis in CVD is discussed in this research (**Table 1**)  LncRNAs-mediated pyroptosis with characterized functions in cardiac diseasesCDKN1CSirt1XIAPTLR4PAK2AHRUnkonwmiR-214-3pYTHDF2CDKN2ACCND1JAK1SOX9miR-22-3p
Genes (10): AHR CCND1 CDKN1C CDKN2A JAK1 PAK2 SOX9 TLR4 XIAP YTHDF2

Column: Table1.xlsx-Sheet1-Targets
Genes (9): AHR CCND1 CDKN1C CDKN2A JAK1 PAK2 TLR4 XIAP YTHDF2
